Paper: PMC10839117
Gene lists read by software from the paper's tables and supplementary files (Rummagene). Names were converted to human gene symbols, whatever the organism studied; row order is not kept.

Column: v319.xml-Table_2-Unnamed_0
Genes (5): CDK4, CDK6, NEK9, PTK2, WEE1
